Paper: PMC9737485
Source: Rummagene, which extracts columns of genes from supplementary tables. Genes are given as human symbols even where the study used another organism, and not in the table's order.

Column: cancers-14-05768.nxml--Target_s
Caption: are necessarily needed. The roles of altered miRNAs in Cd-caused cancers are summarized in **Table 9**  Roles of altered miRNA in Cd-induced carcinogenesisBcl-2Sirt1SNAIL1Rad51cCOX-2SLC7A11QKIGRM3
Genes (6): QKI, GRM3, SLC7A11, SNAI1, BCL2, PTGS2
